Paper: PMC7592001
Gene lists read by software from the paper's tables and supplementary files (Rummagene). Names were converted to human gene symbols, whatever the organism studied; row order is not kept.

Column: jcav11p7009.nxml--Variables
Caption: Table **5**  Correlation analysis between RRM2 and of B cell markers in LUADCorActivated B cellGNG7MICAL3CLEC9ABLKHLA-DOBMS4A1SPIBBACH2CD79BCR2CLECL1CLEC17AAKNACD27TNFRSF17ARHGAP25CD19FCRL2PNOCTCL1ACCL21ADAM28CD38CD180Immature B cellTXNIPCD22KIAA0226FCRL1STAP1FAM129CSP100FCRLAHLA-DQA1HDAC9FCRL3CYBBTAGAPZCCHC2HVCN1NCF1FCRL5NCF1BP2RY10Memory B cellCCNA2CDKN3FCER1AENPP1MYCSOX5SORL1RUNX2AICDAFCRL4CLCN5STAT5BTLR9STAT5A
Genes (55): TCL1A, STAT5A, TLR9, HLA-DOB, CDKN3, HLA-DQA1, FCRL2, CD27, SP100, BACH2, SOX5, CD79B, HVCN1, FCRL3, FCRLA, SORL1, CCNA2, AKNA, CLEC9A, CYBB, FCRL4, ENPP1, GNG7, CD22, FCER1A, TNFRSF17, ADAM28, ARHGAP25, AICDA, STAT5B, CR2, HDAC9, SPIB, P2RY10, CD19, ZCCHC2, MICAL3, CD38, CD180, TXNIP, TAGAP, CLCN5, NCF1, RUBCN, NIBAN3, MYC, PNOC, FCRL1, RUNX2, CLEC17A, BLK, MS4A1, CCL21, STAP1, FCRL5
